Paper: PMC8044133 (part 4 of 9)
Gene lists read by software from the paper's tables and supplementary files (Rummagene). Names were converted to human gene symbols, whatever the organism studied; row order is not kept.

Column: 41467_2021_22368_MOESM7_ESM.xlsx-premrna_ALLCELLS-gene
Caption: mitigate mapping bias. We first aggregated all cells into a “pseudo-bulk” dataset and analyzed **4**  Supplementary Data 4
Genes (1340): A2M, ABCA5, ABCC2, ABCC9, ABLIM1, ABTB2, ACAA1, ACACB, ACADM, ACADS, ACAT1, ACKR2, ACO2, ACOT11, ACP3, ACSF2, ACSL4, ACSM2A, ACSM2B, ACSM5, ACTN4, ACTR3B, ACTR3C, ACYP2, ADAM12, ADAMTS9, ADAP1, ADAT3, ADD1, ADGRL2, AFDN, AFF1, AFM, AFMID, AGAP1, AGAP6, AGBL4, AGPAT3, AGXT2, AHCYL2, AK3, AK4, AK6, AKAP13, AKAP19, AKAP9, AKT3, ALCAM, ALDH4A1, ALDH6A1, ALDOB, ALG11, ALKBH3, AMBP, AMN, ANAPC16, ANGEL1, ANKDD1A, ANKH, ANKHD1-EIF4EBP3, ANKRD10, ANKRD12, ANKRD17, ANKRD36, ANKRD36C, ANKRD55, ANKS1A, ANO9, ANXA9, AOPEP, AP2A2, APOLD1, APPL2, ARFGAP2, ARFGEF1, ARHGAP18, ARHGAP24, ARHGAP8, ARHGEF10L, ARHGEF12, ARHGEF28, ARHGEF38, ARHGEF7, ARID1B, ARID3A, ARID4A, ARIH1, ARL15, ARL17A, ARL17B, ARMH4, ARRDC4, ASAP2, ASMTL, ASPA, ASS1, ASXL1, ATAD5, ATG4B, ATG7, ATP1B1, ATP1B3, ATP2A2, ATP5F1C, ATP5IF1, ATP6V0D2, ATP6V1A, ATP6V1B1, ATP7A, ATP8B1, ATP9B, ATXN10, ATXN7, BABAM2, BACE2, BAIAP2, BAZ2B, BBOF1, BBOX1, BCAS3, BCKDHB, BDKRB2, BDP1, BHMT, BHMT2, BICC1, BICDL1, BICRA, BIRC6, BIVM, BIVM-ERCC5, BLTP1, BNIP3L, BPTF, BTBD18, BTBD2, BTBD9, C1orf226, C2orf42, C4orf36, C5orf24, C6orf163, C8orf44-SGK3, C9, CA1, CA12, CACNA1D, CACNA2D3, CACNB2, CADM4, CAMKMT, CAPN12, CAPN2, CAPZA1, CARNMT1, CASR, CATSPER3, CC2D2A, CCAR1, CCDC106, CCDC146, CCDC18, CCDC198, CCDC200, CCDC50, CCDC66, CCDC92, CCNT2, CCSER1, CD151, CD200, CD302, CDC27, CDC42, CDC42BPB, CDC42SE2, CDH1, CDH12, CDH20, CDHR5, CDK10, CDK14, CDK17, CDK18, CDK8, CDKL1, CELF2, CEMIP, CENATAC, CEP164, CEP57, CEP95, CFAP410, CFAP92, CFI, CFLAR, CGNL1, CHD1L, CHD2, CHD9, CHDH, CHFR, CHL1, CHLSN, CHMP1A, CHN2, CHTF8, CHURC1-FNTB, CLCC1, CLCN5, CLCNKA, CLCNKB, CLDN10, CLDN12, CLDN16, CLEC3B, CLMN, CLU, CMIP, CMTM3, CMYA5, CNDP2, CNNM2, CNTNAP3, CNTNAP3B, COA8, COBLL1, COG5, COL10A1, COL18A1, COL27A1, COL4A2, COL4A3, COL4A4, COL6A1, COL6A2, COPZ1, COQ4, COX11, COX14, COX19, CPEB3, CPEB4, CPM, CPSF6, CPVL, CRADD, CRHR1, CRIM1, CRLF3, CRLS1, CRMP1, CRYL1, CSMD1, CSNK1E, CTNNA1, CTNND1, CUBN, CUL4A, CUL5, CUX1, CWC27, CYFIP2, CYP3A5, CYS1, CYSTM1, D2HGDH, DAB1, DAB2, DAGLB, DAP3, DAPK1, DCTN6, DCUN1D5, DDX17, DDX46, DDX47, DEAF1, DENND3, DENND5B, DEPTOR, DGLUCY, DHRS12, DHRSX, DHTKD1, DIABLO, DIP2A, DIPK1B, DLEC1, DLG1, DLG2, DLST, DMAC2L, DMGDH, DMRT2, DNAH10, DNAH17, DNAJB4, DNASE1, DNM1L, DNM2, DOCK1, DOT1L, DPEP1, DPH1, DPY19L2, DPY30, DRC4, DRC9, DSCAML1, DST, DTWD1, DTYMK, DUSP16, DYNC2H1, DYNC2I1, DYNC2LI1, DYNLL1, DYNLRB1, DYRK1A, EFCAB13, EFCAB7, EFHD1, EFNA5, EFR3A, EGF, EGFL7, EGLN3, EHMT1, EIF3J, EIF3K, EIF3L, EIF5, EIF5B, ELF1, ELFN2, EMC2, EMC3, EML4, EMX1, ENOSF1, EP300, EPB41L1, EPB41L5, EPC2, EPS8L2, ERAP1, ERBB2, ERBB4, ERBIN, ERC1, ERO1B, ERP44, ERRFI1, ERV3-1, ESR2, ESRRG, ETNK1, EXOSC7, EXT1, FAHD1, FAM184B, FAM186A, FAM193A, FAM20C, FAN1, FANCC, FARP1, FARSB, FASTKD2, FBXL13, FBXL16, FBXO16, FBXO21, FBXO25, FBXO34, FDX1, FEZ2, FGD4, FGGY, FHIP1A, FHIT, FHOD3, FKBP5, FKBP9, FMC1, FMC1-LUC7L2, FN1, FN3K, FNBP1L, FNDC3A, FNDC3B, FNIP2, FOS, FOXO1, FOXO3, FRAS1, FRG1, FRMD3, FSIP2, FSTL3, FTCD, FUS, FXYD2, FXYD6-FXYD2, GAA, GAB1, GABARAPL1, GAD1, GAK, GALNT10, GAN, GATA3, GCC2, GCNT2, GCOM1, GDF15, GEMIN7, GET4, GGH, GGPS1, GGT1, GIGYF2, GIPC2, GK, GLDC, GLIS3, GLRX, GLS, GNB1L, GNB4, GNG7, GNPAT, GNPDA1, GNPTAB, GOLGA4, GP2, GPAT3, GPATCH2L, GPBP1, GPC5, GPHN, GPM6B, GPR132, GPR155, GPR75-ASB3, GPX3, GPX4, GRAMD1B, GRAMD2B, GRB14, GRM5, GSDME, GSN, GSPT1, GSTM2, GSTM4, GTF2H2C, GTF2I, GTF2IRD2B, GTPBP10, GULP1, GZF1, HAPSTR1, HEATR4, HELLS, HERPUD1, HEXD, HEXIM1, HIBCH, HIGD1A, HIP1, HIRA, HLA-A, HLA-C, HNF4A, HNRNPA1, HOXB3, HOXB5, HOXC4, HOXC6, HOXD10, HOXD11, HOXD3, HOXD4, HPN, HSBP1L1, HSD11B2, HSD17B12, HSD17B7, HSP90B1, HSPA9, HSPB7, IFITM2, IFT43, IFT88, IGF1R, IGFBP7, IL18, IL3RA, IL6R, IMMP2L, IMMT, INF2, ING5, INIP, INVS, IPO11, IQCJ-SCHIP1, IRF3, IST1, ITCH, ITGA1, ITGA2, ITGA3, ITGA6, ITGB3BP, ITGB6, ITGB8, ITPR1, KANK1, KANSL1, KANSL1L, KAT8, KATNA1, KATNAL2, KAZN, KCNC3, KCNG2, KCNIP4, KCNJ15, KCNJ16, KCNMB2, KCTD1, KDELR2, KDM4C, KIAA1217, KIAA1328, KIF2A, KL, KLC1, KLF6, KLHDC10, KLHL23, KMT2E, KNG1, KRABD1, KTN1, KYAT3, L3MBTL4, LAMB1, LARGE1, LARP4, LATS1, LCLAT1, LCOR, LDHA, LDLRAD4, LEPR, LEPROT, LEPROTL1, LETMD1, LHFPL3, LIMCH1, LIMS1, LIN52, LLGL2, LMO7, LPP, LRBA, LRCH1, LRMDA, LRRC37A, LRRC37A2, LRRC37A3, LRRC47, LRRC8D, LRRFIP1, LSM14A, LSR, LUC7L, LUC7L2, LUC7L3, LY75-CD302, LYPLAL1, MACF1, MACROD2, MAGI1, MAGI2, MAGI3, MAL, MAMDC2, MAML2, MAN1A2, MAN2A1, MAPK1IP1L, MAPK6, MAPK8, MAPK8IP3, MAPKAP1, MARK3, MARK4, MAST4, MATR3, MAVS, MBD5, MBNL1, MBNL2, MCF2L, MCPH1, MDM2, MDM4, MECOM, MED13L, MED26, MEF2A, MEMO1, METTL17, MFAP3, MFF, MFHAS1, MFSD12, MFSD6, MFSD8, MGME1, MGMT, MIA2, MICA, MICOS10, MICOS10-NBL1, MINDY2, MIOX, MITF, MKLN1, MKRN2OS, MLXIPL, MME, MMP12, MMP13, MNS1, MOB1B, MON2, MORC3, MORC4, MORN4, MPHOSPH10, MPPE1, MRI1, MROH1, MROH7, MRPL30, MRPL33, MRPL48, MRPL52, MRPS6, MSI2, MST1, MTA1, MTG1, MTMR10, MTMR3, MTR, MTURN, MTX2, MUC20, MUC4, MUC6, MYH10, MYH9, MYO15B, MYO1B, MYO1F, MYO6, MYZAP, N4BP2L2, NAA15, NAA60, NAALADL2, NAIP, NASP, NAV2, NBEAL1, NBPF12, NBPF26, NCOA1, NCOR1, NDFIP1, NDRG1, NDUFS3, NDUFS4, NDUFV3, NECTIN2, NEDD4L, NEIL1, NELFCD, NF1, NFAT5, NFATC3, NFE2L2, NHS, NINL, NIPBL, NKTR, NLK, NLRC3, NME6, NMNAT1, NNT, NOP56, NOP58, NOS1AP, NPAS2, NPEPL1, NPEPPS, NPIPA1, NPIPB11, NPL, NQO2, NR3C2, NR4A1, NSD1, NSMCE2, NSRP1, NT5C1B, NT5C1B-RDH14, NT5C2, NT5DC1, NUDT13, NUDT3, NUDT4, NUMB, NUP155, OGDH, OGDHL, OIP5, OMA1, OSBPL3, OVCA2, OVOL2, OXNAD1, OXR1, P3H2, PABPC1L, PACRG, PACRGL, PACS1, PAFAH1B1, PAK4, PANK1, PAPLN, PAPOLA, PAPPA, PAQR5, PARD3, PARD3B, PARD6B, PARG, PATJ, PAX2, PAX8, PBX1, PCBD2, PCBP2, PCCA, PCDHA1, PCDHA10, PCDHA11, PCDHA12, PCDHA2, PCDHA3, PCDHA4, PCDHA5, PCDHA6, PCDHA7, PCDHA8, PCDHA9, PCDHGA1, PCDHGA10, PCDHGA11, PCDHGA12, PCDHGA2, PCDHGA3, PCDHGA4, PCDHGA5, PCDHGA6, PCDHGA7, PCDHGA8, PCDHGA9, PCDHGB1, PCDHGB2, PCDHGB3, PCDHGB4, PCDHGB5, PCDHGB6, PCDHGB7, PCDHGC3, PCK1, PCM1, PCMTD2, PCNP, PCNX4, PDE1A, PDE4D, PDE4DIP, PDE5A, PDE7A, PDE7B, PDE8A, PDHX, PDIA5, PDXDC1, PDXK, PDZD2, PEBP1, PELI2, PELO, PEX13, PEX14, PFKP, PGCKA1, PGS1, PHACTR1, PHC3, PHF20L1, PHIP, PHKB, PHLDB1, PHLDB2, PHOSPHO2, PIAS1, PICALM, PIGQ, PIK3C2G, PIK3R1, PILRB, PIP5K1A, PIP5K1B, PKD2, PKHD1, PKP4, PLCG1, PLCG2, PLCL1, PLCXD2, PLCZ1, PLD3, PLEKHA1, PLEKHA5, PLEKHA7, PLPPR1, PMF1, PMF1-BGLAP, PNPLA2, POLE2, POLR2B, POLR2J3, POLR2L, POM121, POM121C, POMZP3, POP5, POU5F1, PPARA, PPARGC1A, PPAT, PPFIBP1, PPIL2, PPM1B, PPM1L, PPP1CB, PPP1R21, PPP1R37, PPP2R2D, PPP2R3A, PPP6R2, PPP6R3, PRB1, PRDM16, PREPL, PRH1, PRICKLE4, PRKAA2, PRKAB1, PRKAG2, PRKAR1A, PRKCA, PRKCQ, PRKG1, PRKRIP1, PRODH2, PRP4K, PRR4, PRR5-ARHGAP8, PRRC2B, PRRC2C, PRSS23, PRSS51, PSG9, PSMA3, PSME4, PTBP1, PTBP2, PTGER3, PTGFR, PTGR1, PTH1R, PTOV1, PTPMT1, PTPN13, PTPRG, PTPRJ, PTPRM, PXK, PZP, QKI, RAB11FIP3, RAB15, RAB3IP, RABEP1, RABGAP1L, RABL2A, RALYL, RAP1A, RASSF8, RBAK-RBAKDN, RBBP8, RBFA, RBFOX1, RBM14, RBM14-RBM4, RBM25, RBM47, RBM4B, RBM5, RBM6, RBMXL1, RBPMS, RC3H1, RCC1, RCE1, REL, REPIN1, RERE, RERG, RESF1, REV3L, RFLNA, RFTN1, RGS17, RHBG, RHEX, RHOBTB3, RIC1, RIC3, RIGI, RIN2, RIPOR3, RMDN1, RMND1, RNF111, RNF152, RNF212B, RNF213, RNF4, RNMT, RORA, RP1, RPP14, RPS10-NUDT3, RPS21, RPS9, RTL10, RUFY3, SACK1B, SACM1L, SAFB, SCAMP4, SCHIP1, SCIN, SCN2A, SCN3A, SCNN1A, SCO2, SCTR, SDCCAG8, SDHA, SDK1, SEC14L1, SEC22A, SEMA6D, SENP5, SENP6, SENP7, SEPTIN11, SERHL2, SERINC2, SERPINA4, SERPINA5, SFI1, SFSWAP, SGK2, SH2D3A, SH3BP2, SHLD2, SHLD3, SHOC1, SHROOM3, SIK2, SIM1, SIN3B, SIPA1L3, SLC12A1, SLC12A3, SLC13A3, SLC16A12, SLC16A4, SLC16A7, SLC17A1, SLC19A1, SLC22A23, SLC22A5, SLC25A10, SLC25A16, SLC25A27, SLC25A33, SLC25A36, SLC26A7, SLC27A5, SLC28A1, SLC30A9, SLC34A1, SLC34A3, SLC35D2, SLC35E2B, SLC35F4, SLC38A11, SLC3A1, SLC45A4, SLC47A1, SLC47A2, SLC4A4, SLC5A12, SLC5A3, SLC60A2, SLC6A13, SLC8A1, SLC9C1, SLF2, SLIT2, SLX4IP, SMAD3, SMARCAD1, SMG1, SMIM8, SMN2, SMURF1, SNED1, SNRNP48, SNRNP70, SNRPD3, SNRPN, SNTB2, SNURF, SNX29, SOCS5, SORCS1, SPAG5, SPATA13, SPATA22, SPATC1, SPDYA, SPDYE5, SPDYE6, SPECC1, SPECC1L, SPG7, SPI1, SPIN1, SPON2, SPRN, SPTLC3, SPTSSA, SRA1, SREBF2, SRGAP2C, SRPK2, SRSF4, SRSF5, SRSF6, SSBP1, SSR3, ST20-MTHFS, ST3GAL6, ST6GAL1, ST7, STAT3, STK24, STK33, STON1, STON1-GTF2A1L, STX16, STX17, STXBP2, SUCO, SULT1C2, SUMO4, SUN1, SUN2, SVIL, SWT1, SYN3, SYNE2, SYNJ2BP, SYNJ2BP-COX16, SYT10, SYT2, SZT2, TAB2, TACC1, TACR1, TAF15, TAF1D, TAF9, TAOK1, TARS3, TAS2R14, TASOR, TBC1D1, TBC1D12, TBC1D14, TBC1D19, TBC1D7, TBCE, TBX2, TCEAL4, TCF12, TDG, TEX10, TEX22, TFCP2L1, TGFBR2, THSD7A, THUMPD3, TIA1, TIMM21, TIMM23B, TIMP3, TINAG, TINAGL1, TK1, TLE4, TLK2, TMEM101, TMEM117, TMEM259, TMEM51, TMEM52B, TMEM72, TMEM80, TMPRSS2, TNFRSF19, TNKS, TNRC6A, TNRC6B, TNS1, TOM1L1, TOMM6, TOMM70, TOP6BL, TPCN1, TPCN2, TPD52, TPP2, TPST1, TRABD, TRAP1, TRAPPC13, TRAPPC2B, TREH, TRIM17, TRIM2, TRIM5, TRIM73, TRMT9B, TRMU, TRPC1, TRPC4AP, TRPC7, TRPM3, TSC22D2, TSPAN9, TTC17, TTC19, TTC3, TTLL5, TUBG2, TUBGCP2, TUFT1, TULP3, TULP4, TVP23C, TVP23C-CDRT4, TYK2, TYMS, TYW1, UBA1, UBE2D2, UBE2E1, UBE2E2, UBE2E3, UBE2H, UBE2K, UBE2R2, UBR3, UGT1A1, UGT1A10, UGT1A3, UGT1A4, UGT1A5, UGT1A6, UGT1A7, UGT1A8, UGT1A9, ULK1, UPF3A, UPK3BL1, UPP2, UQCRC2, USF2, USP24, USP3, USP34, USP45, USP53, UTP14C, UTP4, VAPA, VARS2, VCL, VEGFA, VPS13A, VWA8, WAC, WASHC1, WASHC2C, WDFY2, WDR11, WDR70, WDR72, WDR73, WDR88, WDSUB1, WNK1, WSB1, WWC1, WWC2, WWOX, WWP1, WWP2, XIAP, XKR6, XPA, XRCC3, XRRA1, YBX3, YIPF4, YTHDC2, YWHAE, YY1, ZBTB16, ZBTB20, ZBTB5, ZC3H11A, ZC3H14, ZCCHC7, ZDHHC14, ZDHHC24, ZFAND3, ZFAND5, ZFAND6, ZFP30, ZFP69, ZFR, ZHX2, ZHX3, ZMIZ1, ZNF117, ZNF124, ZNF138, ZNF189, ZNF20, ZNF235, ZNF254, ZNF292, ZNF302, ZNF320, ZNF337, ZNF33A, ZNF346, ZNF37A, ZNF395, ZNF404, ZNF429, ZNF44, ZNF444, ZNF493, ZNF506, ZNF518A, ZNF544, ZNF547, ZNF559, ZNF559-ZNF177, ZNF562, ZNF565, ZNF580, ZNF581, ZNF586, ZNF587, ZNF605, ZNF606, ZNF638, ZNF655, ZNF664, ZNF69, ZNF700, ZNF701, ZNF761, ZNF775, ZNF790, ZNF808, ZNF814, ZNF823, ZNF83, ZNF837, ZNF850, ZNF862, ZNG1B, ZNG1E, ZNRF3, ZSWIM6

Column: 41467_2021_22368_MOESM7_ESM.xlsx-premrna_DCTPC-gene
Caption: mitigate mapping bias. We first aggregated all cells into a “pseudo-bulk” dataset and analyzed **4**  Supplementary Data 4
Genes (268): ABCA5, ACACB, ACOT11, ACTR3C, ADAM12, ADAP1, AK3, AKAP9, ALG11, AMBP, ANKDD1A, ANKRD10, ANKRD36, ARHGAP24, ARHGAP8, ARID3A, ARL15, ARL17A, ATP1B1, ATP1B3, ATP5IF1, ATP6V1B1, BABAM2, BACE2, BDKRB2, BHMT2, BICC1, BICRA, BIVM, BIVM-ERCC5, C2orf42, C6orf163, CCDC106, CCSER1, CFAP92, CFLAR, CGNL1, CHFR, CHN2, CLCNKA, CLCNKB, CLMN, CNNM2, COA8, COBLL1, COX19, CPEB4, CPVL, CRHR1, CRLF3, CRMP1, CSNK1E, CTNND1, CYSTM1, DCUN1D5, DDX17, DEAF1, DMGDH, DPH1, DSCAML1, EGF, EIF3L, EML4, EMX1, EPS8L2, ERBB4, ESRRG, FAM193A, FARP1, FGD4, FHOD3, FMC1-LUC7L2, FRAS1, FRMD3, FTCD, FXYD2, FXYD6-FXYD2, GABARAPL1, GDF15, GET4, GIGYF2, GLIS3, GLRX, GNPTAB, GPAT3, GPC5, GPR132, GSTM2, GSTM4, HLA-C, HNRNPA1, HOXB3, HOXD3, HOXD4, HPN, HSD17B12, IGFBP7, IL3RA, IRF3, ITCH, ITGA2, ITGB6, KANK1, KANSL1L, KCNIP4, KCNJ15, KCNJ16, KDM4C, KL, KLC1, KLHL23, KNG1, KTN1, LEPR, LEPROT, LHFPL3, LIMCH1, LLGL2, LRMDA, LRRC37A2, LRRFIP1, LUC7L2, MAGI1, MARK4, MATR3, MECOM, MED13L, MICA, MICOS10, MICOS10-NBL1, MITF, MMP13, MPHOSPH10, MRPL33, MRPS6, MSI2, MST1, MTR, MUC4, MYO6, NAA60, NEDD4L, NFE2L2, NHS, NNT, NOS1AP, NR3C2, NT5C2, OVCA2, PARG, PDE4D, PDIA5, PDXDC1, PHLDB2, PHOSPHO2, PIGQ, PKHD1, PKP4, PLCL1, PLCXD2, PLCZ1, POLR2J3, POMZP3, PPP1CB, PPP1R37, PPP6R2, PRDM16, PRH1, PRKAA2, PRKAG2, PRKAR1A, PRR4, PRR5-ARHGAP8, PRRC2C, PRSS23, PSG9, PTGER3, PTGR1, RBAK-RBAKDN, RBM14-RBM4, RBM5, RBM6, RBPMS, RCE1, REPIN1, RFLNA, RHBG, RHOBTB3, RNF4, RPP14, SACK1B, SCIN, SCN2A, SCN3A, SCTR, SEC22A, SGK2, SHOC1, SHROOM3, SIK2, SLC12A3, SLC16A4, SLC25A36, SLC38A11, SLC5A3, SLC8A1, SLC9C1, SMIM8, SNRNP70, SNRPN, SNURF, SPATC1, SPDYA, SPECC1, SPON2, STON1, STON1-GTF2A1L, SULT1C2, SUMO4, SUN1, SVIL, TAB2, TACC1, TAOK1, TAS2R14, TIA1, TIMM23B, TINAGL1, TK1, TMEM101, TMEM259, TMEM52B, TMEM72, TOP6BL, TSC22D2, TSPAN9, TUFT1, TULP4, TVP23C, TVP23C-CDRT4, TYMS, UGT1A10, UGT1A5, UGT1A6, UGT1A7, UGT1A8, UGT1A9, UPK3BL1, USP45, UTP14C, WASHC1, WNK1, ZC3H11A, ZHX2, ZNF124, ZNF254, ZNF518A, ZNF559-ZNF177, ZNF580, ZNF581, ZNF605, ZNF664, ZNF701, ZNF775, ZNF808, ZNF814, ZNF83, ZNG1B

Column: 41467_2021_22368_MOESM7_ESM.xlsx-premrna_ICA-gene
Caption: mitigate mapping bias. We first aggregated all cells into a “pseudo-bulk” dataset and analyzed **4**  Supplementary Data 4
Genes (15): ATP6V0D2, ATP6V1B1, CLCNKA, CLCNKB, DEAF1, EPS8L2, MAGI1, MAPKAP1, NEDD4L, PARG, SLC26A7, SLIT2, TIMM23B, TMEM101, TMEM80

Column: 41467_2021_22368_MOESM7_ESM.xlsx-premrna_LOH-gene
Caption: mitigate mapping bias. We first aggregated all cells into a “pseudo-bulk” dataset and analyzed **4**  Supplementary Data 4
Genes (98): ACP3, AK3, ATP1B1, ATP6V1B1, BDKRB2, BICRA, C6orf163, CA12, CACNA2D3, CASR, CCSER1, CFLAR, CGNL1, CHN2, CLCNKA, CLCNKB, CLDN10, CLDN16, CLMN, COBLL1, COL18A1, COL4A3, CPVL, CTNND1, DPH1, EGF, EPS8L2, ERBB4, FXYD2, FXYD6-FXYD2, GP2, GPC5, GPR132, HIP1, HOXC4, HOXC6, HOXD3, HOXD4, HSD17B12, IL3RA, ITGB6, KCNJ16, KNG1, LEPR, LEPROT, LLGL2, LUC7L2, MAGI1, MATR3, MICA, MICOS10, MICOS10-NBL1, MON2, MRPS6, MUC4, MUC6, NHS, NME6, NNT, NUMB, PARG, PHLDB2, PKP4, PLCL1, PLCXD2, PPP1CB, PRH1, PRR4, PTH1R, RBFOX1, RBM5, RBM6, RHOBTB3, SCTR, SERPINA4, SERPINA5, SLC12A1, SLC19A1, SLC5A3, SMIM8, SNRPN, SNURF, SPDYA, STON1, STON1-GTF2A1L, SVIL, TAS2R14, TIMM23B, TMEM72, TUFT1, TYMS, UPK3BL1, USP45, XRRA1, ZNF580, ZNF581, ZNF761, ZNF814

Column: 41467_2021_22368_MOESM7_ESM.xlsx-premrna_PT-gene
Caption: mitigate mapping bias. We first aggregated all cells into a “pseudo-bulk” dataset and analyzed **4**  Supplementary Data 4
Genes (205): ABCC2, ACAA1, ACSF2, ACSM2A, ACSM2B, ACTN4, ADAMTS9, AFMID, AGAP1, AGXT2, AKAP13, AKAP19, AKAP9, ALDH4A1, ALDOB, AMN, ANKDD1A, ANKRD36, ARL17A, ASPA, ASS1, ATP1B1, BHMT, BHMT2, BICRA, BIVM, BIVM-ERCC5, C5orf24, C9, CACNB2, CAPN12, CCDC146, CCDC200, CDH20, CDHR5, CDK14, CFLAR, CGNL1, CHMP1A, CHN2, COA8, COBLL1, COL18A1, COL6A2, CRYL1, CUBN, D2HGDH, DAB2, DDX46, DLEC1, DMGDH, DPEP1, ELFN2, ENOSF1, EPS8L2, ERRFI1, FAHD1, FAM193A, FAM20C, FARP1, FBXO16, FGGY, FKBP5, FN3K, FRAS1, FRMD3, FTCD, FXYD2, FXYD6-FXYD2, GET4, GGPS1, GGT1, GK, GNPTAB, GOLGA4, GPX3, GPX4, GRAMD1B, GSDME, HAPSTR1, HNF4A, HOXD3, HOXD4, HPN, IL3RA, IRF3, ITCH, ITGA1, ITPR1, KCNJ15, KCNMB2, KLC1, KTN1, LEPR, LEPROT, LLGL2, LRMDA, LRRC37A2, MATR3, MIA2, MICA, MIOX, MON2, MTG1, MUC4, NAA60, NBPF12, NME6, NPIPA1, NPL, NUMB, PAPLN, PARG, PATJ, PCK1, PDXDC1, PDZD2, PELO, PKHD1, PLEKHA5, POLR2J3, POMZP3, PPARA, PPAT, PPP1R21, PPP6R2, PRH1, PRKAR1A, PRODH2, PRP4K, PRR4, PRSS51, PTGER3, PTGFR, PTH1R, RAB11FIP3, RBM14-RBM4, RBM5, RBM6, REPIN1, REV3L, RHEX, RIGI, RMDN1, RNF212B, RNF4, SCTR, SDK1, SLC13A3, SLC16A12, SLC19A1, SLC25A10, SLC28A1, SLC34A1, SLC34A3, SLC4A4, SLC5A12, SNRNP70, SNRPN, SNTB2, SNURF, SNX29, SPATA22, ST7, STK24, STON1, STON1-GTF2A1L, SUN1, SVIL, TAS2R14, TIMM23B, TINAG, TK1, TMEM259, TPCN1, TPCN2, TRMU, TRPC7, TSPAN9, TUBGCP2, TYMS, UBE2E2, UGT1A1, UGT1A10, UGT1A3, UGT1A4, UGT1A5, UGT1A6, UGT1A7, UGT1A8, UGT1A9, UPK3BL1, USP45, UTP4, WASHC1, WDR72, ZBTB16, ZBTB20, ZNF124, ZNF254, ZNF395, ZNF580, ZNF581, ZNF775, ZNF814
